Paper: PMC9136018
Source: Rummagene, which extracts columns of genes from supplementary tables. Genes are given as human symbols even where the study used another organism, and not in the table's order.

Column: DataSheet1.docx-0-Genes
Caption: Click here for additional data file
Genes (17): CYP4F2, CYP3A4, UGT1A1, CYP2C9, CYP2C19, CYP3A5, SLC22A1, CYP2A6, CYP2B6, ABCB1, CYP2D6, SLCO1B1, ABCC2, CYP2C8, ABCG2, CYP1A2, CES1

Column: DataSheet1.docx-2-Gene
Caption: Click here for additional data file
Genes (16): ABCG2, CYP1A2, CYP2B6, CYP2A6, CYP2C8, SLC22A1, SLCO1B1, UGT2B7, CYP2C19, ABCB1, CYP4F2, CYP2D6, CYP2J2, ABCC2, CYP3A5, CES1

Column: DataSheet1.docx-3-Gene
Caption: Click here for additional data file
Genes (17): ABCC2, CES1, UGT2B7, CYP2C8, ABCG2, CYP3A5, CYP2B6, CYP2J2, SLC22A1, CYP2D6, CYP1A2, UGT1A1, SLCO1B1, CYP4F2, CYP2C19, ABCB1, CYP2A6
